Paper: PMC9764730
Gene lists read by software from the paper's tables and supplementary files (Rummagene). Names were converted to human gene symbols, whatever the organism studied; row order is not kept.

Column: 13046_2022_2569_MOESM11_ESM.xlsx-Sheet1-ID
Caption: with LINC00629 or KLF4 knockdown. We found 689 (277 upregulated and 412 downregulated) and 2**5**  Additional file 11: Supplementary Table 5. The altered genes in KLF4-depleted cells
Genes (149): ABCG1, ABCG2, ABLIM2, ACE, ADAMTS2, AFF2, AK9, AKAP5, ALB, ANGPT1, ANGPT2, ANKAR, ANO7, APBB1IP, APOA1, APOA2, AQP1, AQP3, ARHGAP32, ARHGAP6, B3GALT9, B3GAT2, BCL2L2-PABPN1, BEST1, BIK, BST2, C3, CAMK1D, CARNS1, CCDC120, CCDC144A, CCDC163, CCDC39, CCNA1, CD74, CDRT4, CFAP251, CFP, CLDN23, CLEC11A, CMTM1, CPNE5, CRIP2, CXCL3, CXCR4, CYSRT1, DDIT4L, EFCAB13, F8A3, FAM187A, FAM47E-STBD1, FBXO6, FRAS1, FSBP, FUOM, GIPR, GPR137B, GPR146, GPS2, GSC, H3C8, HAUS7, HLA-DRA, HLA-DRB1, HOXA13, IGFBP1, IGFLR1, IL18R1, IL1B, IL20RB, IL23A, ILDR2, INS-IGF2, IQGAP2, ITGB4, KLF4, KLHL13, KLRG1, LAMA4, LBH, LIMS3, LSR, LYZ, MAP6D1, MATR3, MISP, MT1M, MUC1, MX2, N4BP3, NATD1, NEDD8-MDP1, NOTCH4, NPAS1, NPIPA3, NPW, NUDT4B, OSCP1, PALM2AKAP2, PCDHGA6, PLEKHG1, PLLP, PMF1-BGLAP, POC1B-GALNT4, POMK, PPM1N, PRR15, PSCA, PTGES3L-AARSD1, PTP4A1, PYGO1, RAB38, RBM47, RNFT2, RTN4R, SAMD14, SAMD9, SAMD9L, SCO2, SERPINB9, SHROOM4, SKIL, SP9, STBD1, SYN1, TBC1D3E, TLR2, TMEM268, TMOD1, TMPPE, TMTC2, TNFRSF14, TNFRSF1B, TREX1, TREX2, TRNP1, USP49, USP6, VAX1, ZBED6, ZBTB37, ZC3H11A, ZNF235, ZNF404, ZNF493, ZNF678, ZNF736, ZNF81, ZSCAN23

Column: 13046_2022_2569_MOESM11_ESM.xlsx-Sheet1-Symbol
Caption: with LINC00629 or KLF4 knockdown. We found 689 (277 upregulated and 412 downregulated) and 2**5**  Additional file 11: Supplementary Table 5. The altered genes in KLF4-depleted cells
Genes (153): ABCG1, ABCG2, ABLIM2, ACE, ADAMTS2, AFF2, AK9, AKAP5, ALB, ANGPT1, ANGPT2, ANKAR, ANO7, APBB1IP, APOA1, APOA2, AQP1, AQP3, ARHGAP32, ARHGAP6, B3GALT9, B3GAT2, BCL2L2-PABPN1, BEST1, BIK, BST2, C3, CAMK1D, CARNS1, CCDC120, CCDC144A, CCDC163, CCDC39, CCNA1, CD74, CDRT4, CFAP251, CFP, CHN2, CLDN23, CLEC11A, CMTM1, CPNE5, CRIP2, CXCL3, CXCR4, CYSRT1, DDIT4L, EFCAB13, F8A3, FAM187A, FAM47E-STBD1, FBXO6, FRAS1, FSBP, FUOM, GIPR, GPR137B, GPR146, GPS2, GSC, H3C8, HAUS7, HLA-DRA, HLA-DRB1, HOXA13, IGF2, IGFBP1, IGFLR1, IL18R1, IL1B, IL20RB, IL23A, ILDR2, INS-IGF2, IQGAP2, ITGB4, KLF4, KLHL13, KLRG1, LAMA4, LBH, LIMS3, LSR, LYZ, MAP6D1, MATR3, MISP, MT1M, MUC1, MX2, MYO18A, N4BP3, NATD1, NEDD8-MDP1, NOTCH4, NPAS1, NPIPA3, NPW, NUDT4B, OSCP1, PALM2AKAP2, PCDHGA6, PLEKHG1, PLLP, PMF1-BGLAP, POC1B-GALNT4, POMK, PPM1N, PRR15, PSCA, PTGES3L-AARSD1, PTP4A1, PYGO1, RAB38, RBM47, RNFT2, RTN4R, SAMD14, SAMD9, SAMD9L, SCO2, SERPINB9, SHROOM4, SKIL, SP9, STBD1, SYN1, TBC1D3E, TLR2, TMEM268, TMOD1, TMPPE, TMTC2, TNFRSF14, TNFRSF1B, TREX1, TREX2, TRNP1, TSTD3P, USP49, USP6, VAX1, ZBED6, ZBTB37, ZC3H11A, ZNF235, ZNF404, ZNF493, ZNF678, ZNF736, ZNF81, ZSCAN23

Column: 13046_2022_2569_MOESM10_ESM.xlsx-Sheet1-ID
Caption: To identify the downstream genes of LINC00629 and KLF**4**  Additional file 10: Supplementary Table 4. The altered genes in LINC00629-depleted cells
Genes (485): ABCA1, ABCC2, ACOT1, ACSS1, ADAM17, ADM, ADORA2A, ADRA1D, AFF3, AKAP5, AKAP6, AKR1C3, AKR7L, AMDHD1, AMIGO1, AMT, ANGPT4, ANKRD7, ANO1, APBB1IP, ARHGAP18, ARHGAP6, ARPC4-TTLL3, ARTN, ASAP2, ATF7, ATP5F1D, ATP9A, ATXN7, B3GAT2, B3GNT4, B3GNT7, B4GALT6, BAALC, BBS10, BBS12, BCL11B, BCL2L2-PABPN1, BEGAIN, BEND6, BIVM-ERCC5, BTN3A1, C12orf56, C19orf33, C19orf73, C1orf53, C1orf74, C6orf52, C9orf43, CA12, CA13, CADM4, CALB2, CAND2, CARNS1, CASP8AP2, CASZ1, CCDC120, CCDC125, CCDC126, CCDC17, CCDC3, CCDC80, CCN1, CCN2, CCNE2, CCNG2, CD96, CDC42, CDK18, CFAP184, CFAP251, CGREF1, CHD5, CHDH, CLHC1, CLMB, CMTM8, CNKSR1, CNKSR2, CNTNAP3, CNTNAP3C, CORT, COXFA4L2, CPAMD8, CPEB1, CPT1B, CPT1C, CPZ, CRABP2, CRISPLD2, CRYBG1, CRYBG3, CTH, CTRL, CXCL1, CYP11A1, CYP27B1, CYP2U1, CYP39A1, DAPK1, DDX60, DEPTOR, DIRAS3, DKK2, DNHD1, DOP1A, DRC3, DSC2, DSP, DUSP1, DUSP10, ECSCR, EDN1, EIF2AK3, EML6, EN2, ENAH, ENOX1, ERAP1, ERCC5, EREG, EXPH5, F2RL3, FAM110D, FAM187A, FAM219B, FAM228B, FAM47E-STBD1, FAT4, FBXL2, FBXL7, FGF1, FGF13, FGF5, FHDC1, FLG, FLNC, FN1, FNDC1, FNDC3B, FOXD2, FOXL2NB, FRMD4B, FSIP1, FTCD, FUT1, GAB1, GAD1, GADD45B, GALNT4, GCC2, GCLC, GDF6, GDNF, GDPD3, GDPGP1, GJD3, GLB1L3, GLDN, GLIS3, GLRB, GLYATL1, GOLGA8N, GPATCH8, GPR158, GPR160, GPR162, GPR27, GPR78, GREB1L, GUCA1B, GYPE, H2BC8, HAS2, HCLS1, HCN2, HECW1, HERC6, HFE, HOXC12, HOXD4, HPGD, HPSE, HRH1, ICOSLG, ID3, IDUA, IFI44, IFIH1, IFIT1, IFNE, IGFBP1, IGFBP5, IL1RAPL1, IL24, IL6, ILDR2, INCA1, IRAK1BP1, IRF5, ISL2, ITGA8, ITGB4, JAZF1, JPT1, KALRN, KATNAL2, KCND1, KCNJ14, KIF26B, KIRREL3, KLF12, KLHL24, KLHL31, KMO, KRCC1, KRT32, KRT79, KRTAP2-3, KRTAP2-4, KTI12, LAMA2, LAMA4, LAMC2, LAMP3, LCA5, LEPR, LHX4, LHX6, LIMS3, LIN37, LMO7, LOC102723996, LOXL4, LPIN3, LRIG1, LRP11, LRP2BP, LRRC3, LRRC46, LYST, MAOA, MAP3K5, MARCHF1, MARK1, MASP2, MB, MBOAT1, MBP, MEDAG, MEGF6, METTL27, MEX3B, MFAP3, MINDY4, MMP9, MST1, MTARC2, MTURN, MTUS1, MYB, MYL9, MYO5C, MYPN, NBPF12, NCR3LG1, NDUFA3, NECAB2, NEK10, NFIA, NGF, NHS, NICN1, NKD1, NKX2-4, NLRC5, NME1-NME2, NME3, NTHL1, NTNG2, NUAK2, NUP62CL, OASL, OLFML2B, PALM2AKAP2, PAN3, PAQR8, PAX6, PAXBP1, PCDH7, PCDHA9, PCDHGA12, PCDHGA3, PCDHGB2, PCLO, PDCD4, PDE2A, PDE5A, PDE8A, PEX11A, PHACTR4, PIANP, PIGZ, PIK3R2, PIK3R6, PIP5KL1, PKDCC, PLCB2, PLD1, PLEKHH2, PLEKHO1, PLXNB1, PMF1-BGLAP, PODXL, POLR2A, POLR2J3, POU2F3, PPAN-P2RY11, PPL, PRDM1, PRDM5, PROZ, PRPF40B, PRR16, PRSS2, PRSS22, PRSS53, PSCA, PSMB9, PTPRN, PTPRR, RAB11FIP4, RAB23, RAB33A, RAB3C, RADX, RAMACL, RAPGEF2, RASA4, RASA4B, RASAL2, RASGEF1C, RASL10B, RASL11A, RASSF2, RBM14-RBM4, RBM43, RFX7, RGPD3, RGS4, RIMBP3B, RIMS2, RIPPLY2, RND1, RNF125, RNF39, RNLS, RRAD, RRAGD, SALL4, SAMD5, SAP25, SCG2, SCML1, SCO2, SDCBP2, SECTM1, SELENOM, SENP3, SEPTIN3, SEPTIN5, SEPTIN6, SERINC2, SERPIND1, SH3GL3, SHH, SKAP1, SLC12A7, SLC12A8, SLC16A5, SLC16A6, SLC1A3, SLC25A15, SLC25A45, SLC27A2, SLC2A10, SLC2A12, SLC6A8, SLFN13, SLITRK5, SLITRK6, SMAD1, SORBS1, SORL1, SP6, SPATA31H1, SPNS2, SPOCD1, ST6GAL2, STOX1, STX11, STX17, STYK1, SURF2, SYNE3, SYT17, TAFA4, TAGLN, TBC1D19, TBC1D8B, TBX19, TBX20, TENT4A, TES, TEX9, TGM1, TICAM2, TLCD3B, TLR6, TM4SF18, TMC8, TMED7-TICAM2, TMEM145, TMEM220, TMEM38A, TMEM45A, TMEM52, TNFRSF11B, TNFRSF19, TPPP, TRANK1, TREX1, TRIM36, TRIM39-RPP21, TRIM46, TSNAXIP1, TTC39C, TTLL3, TUBA8, TXNIP, UGGT1, UMAD1, UNC5A, VAV3, VEPH1, VGF, WAS, WDR17, WNT2B, WNT9A, XDH, XKR8, XRRA1, YPEL2, ZBTB42, ZBTB43, ZC3H11A, ZFHX4, ZMAT3, ZNF177, ZNF25, ZNF292, ZNF334, ZNF429, ZNF441, ZNF449, ZNF486, ZNF490, ZNF532, ZNF546, ZNF564, ZNF575, ZNF606, ZNF658, ZNF680, ZNF69, ZNF699, ZNF703, ZNF736, ZNF778, ZNF816-ZNF321P, ZNF888, ZP3, ZSCAN31

Column: 13046_2022_2569_MOESM10_ESM.xlsx-Sheet1-Symbol
Caption: To identify the downstream genes of LINC00629 and KLF**4**  Additional file 10: Supplementary Table 4. The altered genes in LINC00629-depleted cells
Genes (483): ABCA1, ABCC2, ACOT1, ACSS1, ADAM17, ADM, ADORA2A, ADRA1D, AFF3, AKAP5, AKAP6, AKR1C3, AKR7L, AMDHD1, AMIGO1, AMT, ANGPT4, ANKRD7, ANO1, APBB1IP, ARHGAP18, ARHGAP6, ARPC4-TTLL3, ARTN, ASAP2, ATF7, ATP5F1D, ATP9A, ATXN7, B3GAT2, B3GNT4, B3GNT7, B4GALT6, BAALC, BBS10, BBS12, BCL11B, BCL2L2-PABPN1, BEGAIN, BEND6, BIVM-ERCC5, BTN3A1, C12orf56, C19orf33, C19orf73, C1orf53, C1orf74, C6orf52, C9orf43, CA12, CA13, CADM4, CALB2, CAND2, CARNS1, CASP8AP2, CASZ1, CCDC120, CCDC125, CCDC126, CCDC17, CCDC3, CCDC39, CCDC80, CCN1, CCN2, CCNE2, CCNG2, CD96, CDC42, CDK18, CFAP184, CFAP251, CGREF1, CHD5, CHDH, CLHC1, CLMB, CMTM8, CNKSR1, CNKSR2, CNTNAP3, CNTNAP3C, CORT, COXFA4L2, CPAMD8, CPEB1, CPT1B, CPT1C, CPZ, CRABP2, CRISPLD2, CRYBG1, CRYBG3, CTH, CTRL, CXCL1, CYP11A1, CYP27B1, CYP2D7, CYP2U1, CYP39A1, DAPK1, DDX60, DEPTOR, DIRAS3, DKK2, DNHD1, DOP1A, DRC3, DSC2, DSP, DUSP1, DUSP10, ECSCR, EDN1, EIF2AK3, EML6, EN2, ENAH, ENOX1, ERAP1, ERCC5, EREG, EXPH5, F2RL3, FAM110D, FAM187A, FAM219B, FAM228B, FAM47E-STBD1, FAT4, FBXL2, FBXL7, FGF1, FGF13, FGF5, FHDC1, FLG, FLNC, FN1, FNDC1, FNDC3B, FOXD2, FOXL2NB, FRMD4B, FSIP1, FTCD, FUT1, GAB1, GAD1, GADD45B, GALNT4, GCC2, GCLC, GDF6, GDNF, GDPD3, GDPGP1, GJD3, GLB1L3, GLDN, GLIS3, GLRB, GLYATL1, GOLGA8N, GPATCH8, GPR158, GPR160, GPR162, GPR27, GPR78, GREB1L, GUCA1B, GYPE, HAS2, HCLS1, HCN2, HECW1, HERC6, HFE, HOXC12, HOXD4, HPGD, HPSE, HRH1, ICOSLG, ID3, IDUA, IFI44, IFIH1, IFIT1, IFNE, IGFBP1, IGFBP5, IL1RAPL1, IL24, IL6, ILDR2, INCA1, IRAK1BP1, IRF5, ISL2, ITGA8, ITGB4, JAZF1, JPT1, KALRN, KATNAL2, KCND1, KCNJ14, KIF26B, KIRREL3, KLF12, KLHL24, KLHL31, KMO, KRCC1, KRT32, KRT79, KRTAP2-3, KRTAP2-4, KTI12, LAMA2, LAMA4, LAMC2, LAMP3, LCA5, LEPR, LHX4, LHX6, LIMS3, LIN37, LMO7, LOXL4, LPIN3, LRIG1, LRP11, LRP2BP, LRRC3, LRRC46, LYST, MAOA, MAP3K5, MARK1, MASP2, MATR3, MB, MBOAT1, MBP, MEDAG, MEGF6, METTL27, MEX3B, MFAP3, MICOS10-NBL1, MINDY4, MMP9, MST1, MTURN, MTUS1, MYB, MYL9, MYO5C, MYPN, NBPF12, NCR3LG1, NDUFA3, NECAB2, NEK10, NFIA, NGF, NHS, NICN1, NKD1, NKX2-4, NLRC5, NME1-NME2, NME3, NPBWR1, NTHL1, NTNG2, NUAK2, NUP62CL, OASL, OLFML2B, PALM2AKAP2, PAN3, PAQR8, PAX6, PAXBP1, PCDH7, PCDHA9, PCDHGA12, PCDHGA3, PCDHGB2, PCLO, PDCD4, PDE2A, PDE5A, PDE8A, PEX11A, PHACTR4, PIANP, PIGZ, PIK3R2, PIK3R6, PIP5KL1, PKDCC, PLCB2, PLD1, PLEKHH2, PLEKHO1, PLXNB1, PMF1-BGLAP, PODXL, POLR2A, POLR2J3, POU2F3, PPAN-P2RY11, PPL, PRDM1, PRDM5, PROZ, PRPF40B, PRR16, PRSS2, PRSS22, PRSS53, PSCA, PSMB9, PTPRN, PTPRR, RAB11FIP4, RAB23, RAB33A, RAB3C, RADX, RAMACL, RAPGEF2, RASA4, RASA4B, RASAL2, RASGEF1C, RASL10B, RASL11A, RASSF2, RBM14-RBM4, RBM43, RFX7, RGPD3, RGS4, RIMBP3B, RIMS2, RIPPLY2, RND1, RNF125, RNF39, RNLS, RRAD, RRAGD, SALL4, SAMD5, SAP25, SCG2, SCML1, SCO2, SDCBP2, SECTM1, SELENOM, SENP3, SERINC2, SERPIND1, SH3GL3, SHH, SKAP1, SLC12A7, SLC12A8, SLC16A5, SLC16A6, SLC1A3, SLC25A15, SLC25A45, SLC27A2, SLC2A10, SLC2A12, SLC6A8, SLFN13, SLITRK5, SLITRK6, SMAD1, SORBS1, SORL1, SP6, SPATA31H1, SPNS2, SPOCD1, ST6GAL2, STOX1, STX11, STX17, STYK1, SURF2, SYNE3, SYT17, TAFA4, TAGLN, TBC1D19, TBC1D8B, TBX19, TBX20, TENT4A, TES, TEX9, TGM1, TICAM2, TLCD3B, TLR6, TM4SF18, TMC8, TMED7-TICAM2, TMEM145, TMEM220, TMEM38A, TMEM45A, TMEM52, TNFRSF11B, TNFRSF19, TPPP, TRANK1, TREX1, TRIM36, TRIM39-RPP21, TRIM46, TSNAXIP1, TTC39C, TTLL3, TUBA8, TXNIP, UGGT1, UMAD1, UNC5A, VAV3, VEPH1, VGF, WAS, WDR17, WNT2B, WNT9A, XDH, XKR8, XRRA1, YPEL2, ZBTB42, ZBTB43, ZC3H11A, ZFHX4, ZMAT3, ZNF177, ZNF25, ZNF292, ZNF334, ZNF429, ZNF441, ZNF449, ZNF486, ZNF490, ZNF532, ZNF546, ZNF564, ZNF575, ZNF606, ZNF658, ZNF680, ZNF69, ZNF699, ZNF703, ZNF736, ZNF778, ZNF816-ZNF321P, ZNF888, ZP3, ZSCAN31
